Paper: PMC11396341
Gene lists read by software from the paper's tables and supplementary files (Rummagene). Names were converted to human gene symbols, whatever the organism studied; row order is not kept.

Column: 13023_2024_Article_3338.nxml-Table_1-Genetic_alterations
Genes (14): COL4A5, RPS6KA3, AIFM1, EFNB1, ARX, ANOS1, FLNA, POU3F4, TIMM8A, BCAP31, PRPS1, HDAC8, COL4A6, SMPX

Column: 13023_2024_3338_MOESM1_ESM.docx-0-Gene
Genes (217): TMIE, CLIC5, ADCY1, TCIRG1, HOMER2, COL11A1, SOX10, LHFPL5, TYR, COL2A1, FRAS1, ALX4, GJA1, MYO15A, HOXA2, NLRP3, ALMS1, RIPOR2, CLDN14, CLPP, TJP2, LARS2, WHRN, HARS1, FOXC1, COL11A2, SLC17A8, MASP1, TFAP2A, COL1A1, EDNRB, PEX7, TWNK, MYH14, COQ6, GJB2, PRPS1, POU4F3, COL4A3, FREM2, POLD1, MED12, ABCD1, DIAPH3, COL4A4, DSPP, HARS2, MGP, LOXHD1, BCS1L, DNMT1, PDZD7, COCH, RMND1, SNAI2, DNAJC3, PTPN11, ERCC3, GATA3, MET, CISD2, CEACAM16, WFS1, KCNJ10, EDN3, OSBPL2, BSND, ACTG1, MARVELD2, DHODH, MITF, DCAF17, SERPINB6, NF2, CRYM, PMP22, TGFB1, FLNA, TSPEAR, SLC26A4, COL4A6, SOX9, RDX, CIB2, GRIP1, MYO1A, ESRRB, TIMM8A, KITLG, TBX1, HSD17B4, CDH23, SNX10, FGF10, FOXI1, LHX3, KARS1, TWIST1, ELMOD3, OSTM1, CD151, OTOF, OTOGL, GSDME, PDSS1, USH1C, TPRN, ESPN, MYO6, TRMU, TCTN3, POU3F4, LRP5, POLR1D, TNFSF11, TMPRSS3, GJB6, COL9A1, LRP2, PAX3, CLCNKB, TP63, TNC, EYA4, ATP6V1B2, ZNF687, SQSTM1, TRIOBP, ANKH, CLRN1, PLOD3, MYO3A, CHD7, LRTOMT, S1PR2, SEMA3E, TMC1, SF3B4, TCOF1, SLITRK6, SALL4, ABHD12, KCNE1, TECTA, PJVK, GALE, PLEKHM1, KCNQ4, DIAPH1, SLC4A11, SIX1, RECQL4, SLC26A5, IGF1, SALL1, PRRX1, FGFR2, CHM, TNFRSF11A, PNPT1, SIX5, ADGRV1, FGFR1, TBC1D24, SERAC1, MSRB3, MYO7A, GRXCR1, ECM1, POLR1C, TBX22, P2RX2, FGF3, DIABLO, COLEC11, SMPX, PITX2, NDP, TNFRSF11B, GRXCR2, IARS2, DCDC2, HGF, COL9A2, HMX1, IFNLR1, OTOG, USH2A, USH1G, NF1, CABP2, OTOA, SOST, CLCN7, PHYH, KCNQ1, MYH9, NOTCH2, PEX1, TSHZ1, AIFM1, BCAP31, PCDH15, CCDC50, FGFR3, EPS8, SYNE4, PTPRQ, ALX3, CLCNKA, EYA1, ATP6V1B1, SLC33A1, PLOD1, COL4A5, ATP2B2, ILDR1

Column: 13023_2024_3338_MOESM1_ESM.docx-0-Loci
Genes (87): LRTOMT, OSBPL2, SYNE4, MYO3A, MYH9, OTOA, COCH, NLRP3, EDNRB, PNPT1, CLDN14, MITF, TPRN, RDX, GRXCR2, PTPRQ, MET, SNAI2, KITLG, CLIC5, KARS1, STRC, TSPEAR, COL9A2, TNC, GJB3, CLRN1, SMPX, CIB2, CEACAM16, KCNQ1, LARS2, HARS2, OTOF, CCDC50, GSDME, AIFM1, EYA4, CRYM, ELMOD3, KCNE1, BSND, HGF, LOXHD1, TWNK, MARVELD2, ILDR1, TCOF1, EDN3, OTOG, PAX3, MYO15A, USH2A, HARS1, GPSM2, SIX5, MSRB3, USH1G, P2RX2, DCDC2, SLC26A4, DIABLO, SERPINB6, CABP2, POU3F4, GRXCR1, COL2A1, ESPN, DIAPH1, SLC26A5, ADCY1, PJVK, TRIOBP, POU4F3, COL4A6, HSD17B4, ADGRV1, SLC17A8, KCNQ4, GRHL2, MYH14, COL9A1, TJP2, S1PR2, PRPS1, RIPOR2, PDZD7
